Paper: PMC11947130
Source: Rummagene, which extracts columns of genes from supplementary tables. Genes are given as human symbols even where the study used another organism, and not in the table's order.

Column: 41598_2025_94855_MOESM1_ESM.docx-1-Gene_name
Genes (10): AQP2, AVPR1A, ELF5, GATA3, HOXB7, HPRT1, LHX1, RET, TBXT, WNT9B
